Paper: PMC12111534
Gene lists read by software from the paper's tables and supplementary files (Rummagene). Names were converted to human gene symbols, whatever the organism studied; row order is not kept.

Column: pone.0308771.s001.xlsx-Real_ACMG-Gene; pone.0308771.s001.xlsx-2019-Gene; pone.0308771.s001.xlsx-2021-Gene; pone.0308771.s001.xlsx-2022-Gene; pone.0308771.s001.xlsx-2022_Up_to_Date_8_29-Gene
Genes (103): ABCA3 ABCC8 ACADVL ACAT1 AFF2 AGA AGXT AHI1 AIRE ALDOB ALPL ANO10 ARSA ARX ASL BBS1 BBS2 BCKDHB BLM BTD CBS CC2D2A CCDC88C CEP290 CFTR CHRNE CLRN1 CNGB3 COL7A1 CPT2 CYP11A1 CYP21A2 CYP27A1 DHCR7 DHDDS DLD DMD DYNC2H1 ELP1 ERCC2 EVC2 F8 F9 FAH FANCC FKTN FMO3 FMR1 FXN G6PC1 GAA GALT GBA1 GBE1 GJB2 GLA GNPTAB GRIP1 HBA1 HBA2 HEXA HPS1 HPS3 IDUA L1CAM LRP2 MCCC2 MCOLN1 MCPH1 MID1 MLC1 MMACHC MMUT MVK NAGA NEB NR0B1 OCA2 OTC PAH PCDH15 PKHD1 PLP1 PMM2 POLG PRF1 RARS2 RNASEH2B RPGR RS1 SCO2 SLC19A3 SLC26A2 SLC26A4 SLC37A4 SLC6A8 SMN1 SMPD1 TF TMEM216 TNXB TYR USH2A

Column: pone.0308771.s001.xlsx-Cancer-Cancer_Gene
Genes (21): ATM BARD1 BRCA1 BRCA2 BRIP1 CDH1 CDKN2A CHEK2 EPCAM MLH1 MSH2 MSH6 NBN NF1 PALB2 PMS2 PTEN RAD51C RAD51D STK11 TP53

Column: pone.0308771.s001.xlsx-Sheet7-Unnamed_0
Genes (11): AR BLM CFTR DMD DYNC2H1 GAA NEB PCDH15 PKHD1 POLG USH2A
